Gene lists read by software from the paper's tables and supplementary files (Rummagene). Names were converted to human gene symbols, whatever the organism studied; row order is not kept.

Genes (11): FRMD4A, ZNF331, ANKFY1, MAML3, LYPLAL1, APBA2, RNF220, GRIP1, CNTNAP5, ZKSCAN7, TIAM2
Column: 1415-4757-GMB-45-2-e20210378.nxml--Gene
Caption: predicted to be pathogenic variants, with minor allele frequencies of <0.001 (as summarized in **Table 2**)  Nonsynonymous variations in the candidate genes for familial atrial fibrillation and congenital patent ductus arteriosus identified by whole-exome sequencing analysisRNF220PRRX1LYPLAL1CNTNAP5ZKSCAN7MAML3TIAM2FRMD4AGRIP1APBA2ANKFY1ZNF331

Paper: PMC8978609
